Paper: PMC5915486
Source: Rummagene, which extracts columns of genes from supplementary tables. Genes are given as human symbols even where the study used another organism, and not in the table's order.

Column: 41467_2018_3676_MOESM6_ESM.xlsx-Mouse_human_rhythmic_gene-Unnamed_5
Caption: methylation changes in PWS-specific genes and genes exhibiting light-specific rhythmicity (Fig. 1c, Supplementary Data **3**)  Supplementary Data 3(XLSX 304 kb)
Genes (1796): A2ML1 AARS2 ABCA2 ABCA5 ABCA7 ABCD3 ABCG2 ABHD10 ABHD14A ABHD14A-ACY1 ABHD17C ABI2 ACAA1 ACAP2 ACBD5 ACER3 ACMSD ACO1 ACOX3 ACSBG1 ACSS1 ACTC1 ACTL8 ACTR1B ACTR3B ACTRT2 ACVR1B ACVRL1 ADAM12 ADAMTS13 ADAMTSL2 ADAMTSL3 ADAR ADCY1 ADCY5 ADCYAP1R1 ADD1 ADGRA1 ADGRB3 ADGRE2 ADNP2 ADORA1 ADPRHL1 ADRA2C ADRM1 AEBP1 AFAP1 AGA AGBL1 AGFG1 AGFG2 AGK AGPAT2 AGRN AGRP AGTPBP1 AGXT2 AHNAK2 AICDA AIF1L AIG1 AIP AK1 AK9 AKAP8 AKAP8L AKT1 AKT1S1 ALDH2 ALDH3B1 ALDOC ALG6 ALKAL1 ALKBH2 ALPK3 AMBN AMBP AMD1 AMER3 ANAPC13 ANAPC5 ANGPTL2 ANK2 ANKDD1A ANKFY1 ANKRD36C ANKRD40 ANKRD62 ANKS1B ANO6 ANO8 ANO9 ANTXR1 ANXA10 ANXA6 AOC1 AP1G1 AP2A1 AP2A2 AP5B1 APCDD1L APOBEC4 APOL1 APOL3 APP APTX AQP12A AQP2 AQP3 AQP7 AREL1 ARFGAP1 ARGLU1 ARHGAP39 ARHGAP45 ARHGAP9 ARHGDIG ARHGEF10L ARHGEF16 ARHGEF4 ARHGEF40 ARL4A ARL5A ARL8B ARNT2 ARRDC2 ART5 ASAP2 ASB1 ASF1A ASL ASNS ASPG ASXL1 ATAD2B ATAD3A ATF5 ATL2 ATP10B ATP11A ATP13A2 ATP13A4 ATP5MC3 ATP5ME ATP5PF ATP6V0D1 ATP6V0E1 ATP6V1B2 AXL B3GNT4 BAD BAIAP2L2 BANP BARD1 BARHL1 BBS1 BCAR3 BCL2A1 BDKRB1 BEAN1 BEGAIN BLK BNIP3L BOLA3 BOP1 BPIFA2 BPIFA3 BPIFB2 BPIFB6 BRCA1 BRD1 BRD4 BRSK2 BSG BSN BTAF1 BTBD9 BUB3 C10orf105 C10orf90 C11orf24 C15orf62 C17orf75 C1D C1QL2 C1QL3 C1QL4 C1QTNF2 C1QTNF9B C2CD4B C3orf18 C6orf120 C8A C8G CA12 CA2 CA5A CABLES2 CABP2 CABP7 CACNA1H CACNA1I CACNA2D2 CACNG3 CACNG5 CACNG6 CAMK1G CAMK2B CAMK2D CAMP CAMSAP1 CAPN10 CAPN12 CAPNS1 CASKIN1 CASKIN2 CASP14 CASP6 CASZ1 CAT CATSPERQ CAV3 CAVIN2 CBR4 CBY1 CBY2 CC2D2A CCBE1 CCDC124 CCDC134 CCDC180 CCDC66 CCDC88C CCL25 CCNT1 CCT2 CD163 CD164 CD2AP CD5 CD59 CD6 CD81 CDC23 CDC42EP4 CDC7 CDCA4 CDH11 CDH18 CDH20 CDH5 CDHR1 CDK10 CDK17 CDK19 CDK20 CDK5RAP1 CDKL4 CEACAM21 CEBPA CEBPG CELF4 CENPB CENPT CEP164 CEP250 CEP68 CEP70 CEP78 CERK CERS3 CERS6 CES1 CFAP410 CHAC1 CHCHD6 CHD5 CHI3L1 CHIC2 CHMP1A CHMP4B CHRAC1 CHRD CHRM5 CHRND CHRNG CHST11 CHST5 CHURC1 CIAO2A CIMAP1D CINP CIRBP CISD2 CLCNKA CLDN1 CLDN11 CLEC18B CLEC19A CLEC2L CLEC4A CLEC6A CLGN CLIC3 CLIC5 CLIC6 CLU CNDP2 CNNM1 CNNM2 CNST CNTN4 CNTN5 CNTNAP2 CNTNAP3 CNTNAP3B COG1 COG3 COG6 COL14A1 COL15A1 COL20A1 COL22A1 COL28A1 COL5A1 COL5A3 COLGALT2 COMMD7 COQ8B CORO1C COX10 COX6A2 COX7C COXFA4 CP CPAMD8 CPEB1 CPEB3 CPLX3 CPNE3 CPSF2 CPXM1 CREB3 CREBL2 CREBRF CREG1 CREG2 CRMP1 CROCC2 CSF2RB CSF3R CSRNP1 CSRNP2 CSRP2 CSTB CSTF2T CTCF CTCFL CTSB CTSF CTXN3 CUL4A CUZD1 CXCL14 CXCR4 CYB561D1 CYBA CYFIP1 CYFIP2 CYP19A1 CYP4F3 CYP7A1 CYP7B1 CYREN CYSTM1 CYTH3 DAGLA DAO DCAF12 DCDC2C DCLK1 DDC DDIAS DDOST DDX18 DDX23 DDX51 DDX60 DEFB108B DEFB115 DEFB134 DEFB136 DELE1 DENND2A DENND2B DENND3 DEPDC1B DEPP1 DEPTOR DERL1 DET1 DHDH DLK1 DMBT1 DMC1 DMP1 DMTF1 DNAH12 DNAJA2 DNAJB8 DNAJC21 DNAJC5 DNAL4 DOCK3 DOCK5 DOK5 DPAGT1 DPYSL4 DRAP1 DRD2 DSCAML1 DSEL DSTYK DTNA DUOX2 DUOXA2 DUS1L DUSP22 DUSP3 DYNC1LI1 DYNC2I2 DYNLRB2 E2F7 EBF4 ECD ECEL1 ECHS1 EEF1A2 EEFSEC EFCAB8 EFR3A EGFL7 EGFLAM EGLN2 EID3 EIF2B4 EIF3K EIF4A3 EIF4B ELF5 ELK3 ELL3 EMC10 EMC6 EMX1 ENAH ENDOD1 ENG ENTPD8 ENTREP1 EPB42 EPCIP EPG5 EPHA2 EPHB1 EPHB2 EPHB4 EPS8L2 ERC2 ERCC6L2 ERG ERGIC3 ERVFRD-1 ESS2 ESYT2 ESYT3 ETNK2 ETV5 EXOC2 EXOC3 EXOC3L2 EXOC4 EXOSC10 EXOSC2 F13A1 F2RL3 F3 FAABTP FAAP24 FAHD2A FAM107A FAM110C FAM111B FAM163B FAM168B FAM174B FAM186B FAM234B FAM53A FANCA FANCE FAR1 FASTKD3 FAT2 FAT3 FBN2 FBN3 FBXL20 FBXL5 FBXO11 FBXO15 FBXO45 FBXO6 FBXW5 FBXW8 FCGR3A FCN2 FEZ1 FFAR2 FGD4 FGL1 FHL5 FIS1 FLI1 FLT3LG FLVCR2 FMC1-LUC7L2 FMO5 FNBP1 FNBP1L FNDC9 FNTB FOXD3 FOXH1 FOXJ3 FOXK2 FOXQ1 FPGS FRG2C FRMPD1 FSTL5 FUCA2 FUOM FYRD1 FZD7 FZD8 GABRB2 GADD45G GAK GALK1 GALNS GALNT11 GALNT12 GALNT16 GALNT17 GALNT6 GALNT9 GALP GALR3 GAPVD1 GATAD2A GATM GCK GCKR GCNT1 GCOM1 GCSH GDAP1 GDPD3 GEM GFPT1 GFPT2 GGTLC3 GHRH GHRHR GINS2 GIT2 GJB5 GLDC GLS2 GLT6D1 GNA15 GNAT1 GNB5 GNG8 GOLGA6C GOLIM4 GPAM GPAT2 GPC1 GPC5 GPER1 GPLD1 GPR132 GPR148 GPR17 GPR26 GPR31 GPR65 GPS1 GPSM1 GRAMD1A GRAMD4 GRB7 GREB1L GRM4 GRTP1 GRWD1 GSS GSTM5 GSTP1 GTF2H5 GTF2IRD2 GTF3C1 GTF3C4 GUCA2A GUCA2B GZMM H1-10 H1-8 H3-3B HABP4 HACD2 HACL2 HAVCR1 HAX1 HDAC11 HDDC2 HDHD3 HDLBP HELT HEMK1 HGD HGFAC HIC2 HIPK2 HJURP HK2 HKDC1 HMCN2 HNRNPLL HNRNPUL1 HNRNPUL2 HOMER1 HOOK3 HPDL HPF1 HPS3 HRG HRH1 HRK HSD11B2 HSF2 HSPA9 HSPB7 HSPB8 HTATIP2 HTRA3 HUNK IBTK IDI2 IFITM10 IFNGR2 IFNL1 IFT122 IFT140 IFT22 IFT70A IGF1 IGF1R IGF2R IGFN1 IGSF21 IKBKB IL10 IL10RA IL11 IL21R IL23A IL31 IL34 IMMP2L INPP5F INSIG2 INSL6 INTS1 INTS10 INTS7 IP6K3 IQSEC3 IRAK2 ISX ITGA2B ITGAD ITGB1BP1 ITIH1 ITIH3 ITPKA IWS1 JAG2 JAK2 JAKMIP3 JCAD JMY KANK2 KCNA1 KCNA5 KCNAB2 KCNC4 KCNE2 KCNG2 KCNJ1 KCNJ14 KCNJ5 KCNK16 KCNK17 KCNK5 KCNK9 KCNN3 KCNT1 KCNV2 KCTD12 KCTD15 KCTD19 KDM1A KDM4A KDM4E KDM5A KHK KIAA1549 KIAA1549L KIF16B KIF1A KIF1C KIF3A KIF5B KIF6 KIFBP KIFC2 KL KLC1 KLHDC4 KLHL1 KLHL42 KLK1 KLK15 KLK2 KLK4 KLRG2 KMT2C KMT2D KMT5A KNDC1 KRABD2 KREMEN1 KRT13 KRT4 KRT78 KRT79 KRT81 KRTAP10-1 KRTAP12-3 KRTAP12-4 KRTAP19-8 KRTAP23-1 KSR2 KYAT3 L3MBTL3 LACRT LAMP1 LAMTOR5 LANCL2 LASP1 LBP LCAT LCN2 LCT LDHC LDHD LDLR LEFTY2 LEMD2 LGALSL LGI1 LHFPL3 LIF LIFR LIG1 LIMCH1 LIMK2 LINGO3 LIPH LLGL1 LMNB2 LMTK2 LMX1B LNPEP LOXL4 LPAR1 LPAR6 LPCAT1 LRCH3 LRFN1 LRFN4 LRIG1 LRIT2 LRPAP1 LRPPRC LRRC26 LRRC3 LRRC52 LRRC8A LRSAM1 LRTM2 LSM4 LTK LY6D LYRM2 LYRM4 LYZL4 LZTS1 MAB21L2 MAEA MAFA MAFK MAGEL2 MALRD1 MALT1 MAML2 MAN1C1 MANBAL MANEAL MAP3K11 MAP3K13 MAP4K3 MAP9 MAPK3 MAPK7 MAPK9 MAPKAP1 MAPKAPK2 MAPRE2 MASP2 MATN1 MAVS MB MBNL1 MBOAT1 MC2R MCAM MCF2L MCM3AP MCM5 MCTP2 MCUB MED27 MED31 MEGF6 MEP1B MESP1 METTL3 MFF MFGE8 MFSD2A MGAT1 MGAT4D MIB2 MICAL1 MIER2 MINAR1 MINAR2 MINDY2 MINDY3 MIS18A MITF MIXL1 MKI67 MKRN1 MLN MMAA MME MMEL1 MMS19 MND1 MOB2 MOGAT1 MOXD1 MPG MPL MPND MPP3 MPP7 MPRIP MRAP MRFAP1 MRNIP MRPL36 MRPL41 MRPL43 MRS2 MS4A10 MS4A15 MSH6 MST1 MSX2 MT1E MT1HL1 MT2A MTA1 MTMR2 MTNAP1 MTNR1B MTUS2 MUC5AC MVB12A MVB12B MVK MXD1 MYADM MYBPC2 MYBPH MYCBPAP MYH6 MYH9 MYL5 MYL7 MYLK2 MYLK3 MYO1B MYO7B MYOF MZT2A MZT2B N4BP2L2 NAA11 NAA30 NACAD NACC2 NANOS1 NARF NARS1 NAT8 NBAS NBPF14 NCAN NCAPG2 NCOA1 NDFIP1 NDST4 NDUFA13 NDUFB4 NDUFV2 NEB NECAP2 NEIL2 NETO2 NEURL1 NEUROD4 NF2 NFKBID NFX1 NFYB NHERF2 NICOL1 NIF3L1 NIPAL2 NIPSNAP2 NKD1 NKD2 NKPD1 NKX1-1 NLK NLRP3 NLRP5 NLRP9 NOC2L NOL10 NOL3 NOL4 NOLC1 NOMO2 NOP53 NOP56 NOS1 NOS1AP NOSTRIN NOTCH3 NOXA1 NPAS2 NPEPL1 NPHP4 NPM3 NPPC NQO2 NR2F6 NR4A3 NRBP2 NRIP1 NSG1 NSUN4 NT5C2 NT5M NTRK1 NUBP2 NUP214 NWD1 NYAP1 OBP2B OGDHL OLFM4 OLFML2A OOEP OPLAH OPN4 OR10H4 OR2S2 OR4F16 OR6S1 OSBPL6 OSGEP OSMR OTOG OTOP1 OTOR OXCT2 OXGR1 P2RX4 P2RX6 P3H2 PAAF1 PABPC1 PACS2 PAFAH1B1 PAK6 PALM2AKAP2 PANX3 PAPOLA PAPPA2 PAQR3 PAQR5 PAQR8 PARP11 PATZ1 PAX8 PC PCARE PCDH12 PCDHGA8 PCIF1 PCNT PCNX3 PCYT1A PDCL PDE1C PDE4C PDE6B PDIA3 PDIA4 PDIA6 PDP2 PDPR PDS5B PDSS1 PDXK PEF1 PEMT PEX10 PEX14 PEX26 PFDN1 PFKL PGM1 PHAF1 PHC1 PHF7 PHYHD1 PI15 PIGG PIGP PIK3C2G PIK3IP1 PIK3R6 PILRB PIM1 PIMREG PITPNM1 PITPNM3 PIWIL1 PKD1L2 PKP3 PLA2G1B PLA2G2E PLA2G4F PLA2G7 PLAUR PLCB2 PLCB3 PLCH1 PLCH2 PLCZ1 PLEKHA7 PLEKHB2 PLEKHD1 PLEKHG4B PLEKHH3 PLEKHO1 PLIN3 PLK5 PLPP2 PLPP4 PLPP7 PLPPR4 PLXDC1 PLXDC2 PLXNA1 PLXNA4 PLXND1 PML PNKP PNMA2 PODN PODXL POGLUT3 POLA2 POLD1 POLM POLN POLR3H PON3 POP5 POR POU5F1B PPARG PPCDC PPDPF PPIL2 PPL PPM1M PPP1R16A PPP1R17 PPP1R1C PPP1R37 PPP1R3G PPP2R2D PPP2R3A PPP2R5E PRCC PRDM12 PRDM16 PRDX6 PRELID3B PREPL PREX2 PRG2 PRIMPOL PRKAR2A PRKCA PRKCB PRKRA PRMT3 PRMT6 PRMT7 PRMT9 PROC PRPF40A PRR11 PRRC2B PRSS27 PRSS48 PRSS56 PRTFDC1 PSAPL1 PSCA PSD4 PSMB7 PSMD2 PSTPIP1 PSTPIP2 PTCH1 PTCH2 PTER PTGR2 PTK2B PTP4A3 PTPN14 PTPN23 PTPN3 PTPRB PTPRE PTPRF PTPRJ PTPRO PTPRR PTPRU PTRH1 PTTG1 PTTG1IP PUM3 PURB PWP2 PYGO1 QRFPR QSOX1 QTGAL R3HCC1 R3HCC1L RAB1A RAB29 RAB30 RAB33B RAB3A RAB5A RAB6C RABEP2 RAF1 RALB RALGAPB RALY RAMP3 RAPGEF3 RARS1 RASD1 RASD2 RASL11A RASSF6 RB1CC1 RBFOX1 RBFOX2 RBM12B RBM22 RBP3 RCE1 REEP4 RELA RERG RFNG RFPL1 RFPL2 RFPL3 RGL4 RGPD3 RGPD4 RGS11 RGS7BP RHBDD3 RHBDF1 RHBDL1 RHOBTB2 RHPN1 RIDA RIF1 RIGI RIPK1 RIT2 RNASE12 RNASEH2C RNF126 RNF149 RNF152 RNF167 RNF170 RNF207 RNF214 RNF32 RNF40 RNFT2 RNH1 RNLS ROR1 RPL19 RPL27A RPL29 RPL31 RPL32 RPL35 RPLP0 RPLP1 RPP25L RPS13 RPS15 RPS19BP1 RRAS2 RRP7A RSL1D1 RSPH1 RSPO2 RUBCN RUMY1 RUVBL2 RWDD1 RWDD3 RXRA RYK S100P S1PR4 SALL2 SAMD11 SAP18 SARDH SART1 SBSN SC5D SCAF1 SCAP SCCPDH SCFD2 SCIMP SCN1B SCN4A SCN5A SCN8A SCNN1B SCX SCYL2 SDC1 SDCBP SDCBP2 SDHA SEC13 SEC14L1 SEC23IP SEC61A1 SEC61B SECISBP2 SELENON SELPLG SEMA3G SEMA4D SEMA6D SENP6 SEPTIN10 SERAC1 SERPINB12 SERPINB13 SERPINB6 SESN3 SETD4 SF3B1 SFTPD SFXN3 SFXN5 SGPL1 SGPP1 SGTA SH2D1B SH3BGRL2 SH3GL1 SH3RF1 SH3RF3 SH3YL1 SHC2 SHISA5 SHISA6 SHPRH SIAH3 SIGIRR SIGLEC15 SIPA1 SIPA1L1 SIRPA SIRPG SIRT5 SIRT6 SIT1 SIVA1 SKOR2 SLC10A2 SLC12A2 SLC12A7 SLC15A3 SLC16A14 SLC16A8 SLC17A6 SLC1A1 SLC1A4 SLC1A7 SLC22A1 SLC22A31 SLC22A4 SLC22A7 SLC24A5 SLC25A37 SLC25A45 SLC25A48 SLC27A6 SLC28A1 SLC2A1 SLC2A14 SLC2A2 SLC2A7 SLC30A1 SLC30A8 SLC34A1 SLC35A4 SLC35B4 SLC35E1 SLC35E2B SLC35F5 SLC35G2 SLC35G5 SLC36A1 SLC36A2 SLC36A4 SLC40A1 SLC41A1 SLC41A2 SLC44A1 SLC44A3 SLC45A4 SLC46A2 SLC46A3 SLC4A4 SLC51A SLC52A1 SLC52A2 SLC5A1 SLC5A4 SLC6A1 SLC6A12 SLC6A18 SLC6A19 SLC6A2 SLC7A1 SLC7A2 SLC7A5 SLC8A1 SLC9A3 SLC9A8 SLC9D1 SLIT2 SMAD2 SMAP2 SMARCD1 SMARCD3 SMC3 SMC6 SMCHD1 SMCO2 SMCO4 SMCR8 SMG1 SMG8 SMIM17 SMIM18 SMIM19 SMIM21 SMYD1 SMYD2 SNAI1 SNPH SNRK SNRPA1 SNURF SNX19 SNX31 SNX32 SOCS6 SOD1 SORCS2 SORCS3 SOX11 SOX13 SP100 SPA17 SPAG5 SPAG9 SPATA31E1 SPATA33 SPATC1 SPATS2 SPEN SPG21 SPINK2 SPIRE2 SPMIP7 SPOCK3 SPRED3 SPTBN1 SQSTM1 SRD5A3 SRGN SRM SSTR2 ST6GAL1 ST6GAL2 ST6GALNAC2 ST6GALNAC6 ST8SIA2 STAM STEAP3 STK11IP STK32B STK38 STOML1 STOX2 STRN3 STYXL1 SUCNR1 SUDS3 SUFU SUGCT SULT1A2 SUMO1 SUN2 SUPT3H SURF6 SVEP1 SVOP SYCE1L SYCP2L SYNJ2 SYT13 SYT8 SYTL3 TAF8 TAFA5 TBC1D8 TBC1D9B TBCB TBKBP1 TBPL1 TBPL2 TCAIM TCEA3 TCF15 TCF20 TCF7 TCTN2 TECPR2 TECTA TEF TEKT4 TERT TESC TET3 TFF2 TGIF1 TGM3 TGM5 TH THAP1 THAP4 THAP7 THOP1 THTPA THUMPD2 TIAM1 TIE1 TKT TLCD3A TLE3 TLN2 TLR10 TM9SF2 TMC2 TMC8 TMED6 TMEM107 TMEM11 TMEM114 TMEM115 TMEM121 TMEM132A TMEM14A TMEM170B TMEM177 TMEM178B TMEM196 TMEM204 TMEM210 TMEM220 TMEM221 TMEM230 TMEM231 TMEM236 TMEM240 TMEM35B TMEM37 TMEM38B TMEM40 TMEM63B TMEM89 TMEM9 TMEM94 TMEM97 TMPRSS12 TMTC2 TMTC4 TNFAIP8 TNFRSF11A TNFRSF13B TNFRSF8 TNFSF10 TNFSF14 TNFSF4 TNIP1 TNIP3 TNN TNNT2 TNP1 TNPO1 TNPO3 TNR TNS1 TOE1 TOM1 TOMM40 TOMM6 TOP1 TP53BP2 TPGS2 TPH2 TPPP3 TPRA1 TPRG1L TPRKB TPSG1 TRA2B TRAF7 TRAPPC12 TRAPPC2L TREML4 TRIM32 TRIM42 TRIM45 TRIM50 TRIM73 TRIM8 TRIM9 TRIOBP TRMT10B TRMT44 TROAP TRPC7 TRPM2 TRPV2 TSEN2 TSHZ1 TSNARE1 TSPAN15 TSPAN3 TSPAN32 TSPAN8 TSPEAR TSPO TSPOAP1 TSSK3 TTBK2 TTF2 TTLL11 TTLL12 TTN TTYH2 TUBA3D TUBA8 TUBAL3 TUBB3 TUBGCP6 TVP23A TXNDC11 TXNDC2 TXNRD3 TYK2 TYW5 UBAC1 UBE2C UBE2U UBE2V1 UBE3A UBIAD1 UBN1 UBTD2 UBXN2B UCKL1 UGGT1 UGT1A1 UIMC1 UNC93A UNG UNK UQCC2 UQCRH URB2 UROC1 USH2A USP1 USP25 USP29 USP36 USP42 UTF1 UTP18 UTP4 UVSSA VAMP3 VANGL1 VAPB VAV2 VDAC3 VEGFA VHL VOPP1 VPS35L VPS37C VPS9D1 VSIG10 VSTM2L VTCN1 WDR5 WFDC5 WHRN WIPF1 WIZ WWC1 XIRP1 XPNPEP1 XRCC3 YARS2 YKT6 YRDC YWHAQ ZBED4 ZBTB2 ZBTB24 ZBTB34 ZBTB8B ZC3H3 ZC3H4 ZC3H7A ZC3H7B ZC3HAV1 ZCCHC2 ZDHHC23 ZDHHC7 ZFAND2A ZFP41 ZFP64 ZFP90 ZFPM1 ZFTRAF1 ZMYM4 ZNF133 ZNF195 ZNF219 ZNF223 ZNF251 ZNF254 ZNF276 ZNF277 ZNF329 ZNF335 ZNF362 ZNF366 ZNF37A ZNF385D ZNF428 ZNF444 ZNF469 ZNF480 ZNF488 ZNF518B ZNF519 ZNF521 ZNF556 ZNF565 ZNF568 ZNF57 ZNF589 ZNF592 ZNF594 ZNF596 ZNF662 ZNF679 ZNF680 ZNF683 ZNF684 ZNF699 ZNF7 ZNF71 ZNF724 ZNF726 ZNF727 ZNF737 ZNF750 ZNF766 ZNF784 ZNF831 ZNF837 ZNF853 ZNF865 ZNF879 ZNF92 ZNRF1 ZNRF3 ZPLD1 ZSWIM5
